Paper: PMC5301997
Gene lists read by software from the paper's tables and supplementary files (Rummagene). Names were converted to human gene symbols, whatever the organism studied; row order is not kept.

Column: v1.xml-TABLE_1-Targeted_gene
Genes (17): AFG2A, AVEN, EIF2B4, FARSB, GAR1, NOP58, PRELID3B, RPS8, SFI1, SMG5, SMG6, SMG7, UPF1, UPF2, WDR55, YAE1, ZNHIT6
